Paper: PMC12000750
Gene lists read by software from the paper's tables and supplementary files (Rummagene). Names were converted to human gene symbols, whatever the organism studied; row order is not kept.

Column: mmc1.docx-0-Table_S1_List_of_primers_used
Genes (21): TGFB1, COL1A1, ACAN, MMP9, MMP1, SOX9, IL1B, SP7, CSF1, IGF1, MMP13, ESR1, FCGR1A, COL2A1, CXCL8, RUNX2, CCL2, VEGFA, TGFBR1, IL6, TNFSF11
